Paper: PMC12355768
Source: Rummagene, which extracts columns of genes from supplementary tables. Genes are given as human symbols even where the study used another organism, and not in the table's order.

Column: 12967_2025_6952_MOESM2_ESM.xlsx-GS21-01-Unnamed_6
Genes (99): PRSS3, ATP9B, KMT2C, GCNT3, ZNF746, SLC8A2, SMPD4, KRT13, OR1N2, ABCC12, SACK1B, CMSS1, AHNAK2, GRIN2B, SNX27, ATP11C, SIMC1, ANKRD36B, MUC6, COL7A1, JPH1, AMPD1, LDLRAD1, SPTBN2, SMARCA5, HLA-DRA, RFPL3, APOL1, ZNF518B, MATK, TLNRD1, RGS11, SCN4A, ADCY1, AGO1, MGAM2, NPY4R, FRG1, TAS2R31, HYDIN, XKR3, UPF3B, EMX2, HLA-B, MUC3A, RTF1, CCDC13, MUC16, CGGBP1, PNPLA6, PRSS1, SLC45A2, OR5T2, UNC93A, HPS6, CTBP2, INTS6, PRRT1B, GAGE1, AKR1B10, NUDT10, MRI1, CUL1, ZNF717, FBXW10, SEZ6L, TP53, DTX2, SIGLEC5, PLCG1, RB1, CRELD1, RTN4RL1, RELN, SLC2A3, LYZ, ARSL, TRIM49, VANGL2, CEP170, ALOX12B, PPP6R3, PRSS2, C5orf15, DTX3, BAGE3, VIPR2, EPHB3, PARP4, CYP11B1, KIR3DL2, TAS2R30, TPO, AMBRA1, KCNJ18, MOS, KIR2DL3, TRMT11, R3HDM2

Column: 12967_2025_6952_MOESM2_ESM.xlsx-GSO21-01-Unnamed_6
Genes (102): PARP4, KCNJ18, PAX8, ATP11C, MATK, RFPL3, PKD1L1, KRT13, PNPLA6, COL7A1, SACK1B, VANGL2, PPP6R3, OR1N2, SIGLEC5, LYZ, MUC3A, UPF3B, RGS11, TMEM98, NUDT10, DTX3, SLC2A3, AKR1B10, FRG1, KIR2DL3, CGGBP1, CEP170, HYDIN, NPY4R, ERVMER34-1, TAS2R30, PRSS3, R3HDM2, XKR3, BAGE3, SIMC1, ABCC12, SCAND3, DTX2, HAL, VIPR2, MUC16, JPH1, KMT2C, SNX27, GRIN2B, INTS6, XKRX, LDLRAD1, PRRT1B, HLA-DRA, EMX2, CCDC13, SMARCA5, ADCY1, GCNT3, OR5T2, CMSS1, APOL1, SP100, SMPD4, ITGAX, SCN4A, TAS2R31, CUL1, SLC45A2, CTBP2, AGO1, HLA-B, MRI1, KCNH2, ANKRD36B, TP53, METTL27, PRSS2, TPO, ZNF518B, RB1, RELN, ZNF717, SLC8A2, SPTBN2, PCYT1B, PRSS1, TRIM49, KIR3DL2, MOS, MUC6, ARSL, RTF1, GAGE1, EPHB3, RTN4RL1, SEZ6L, FBXW10, TRMT11, PLCG1, ALOX12B, HPS6, ZNF746, PCDHGA11

Column: 12967_2025_6952_MOESM2_ESM.xlsx-GS22-01-Unnamed_6
Genes (133): CYP4F11, MDFI, SCYL3, TRAF5, SYNE2, TAS2R43, GABRE, ATG4A, NPAS3, PDIA5, PKHD1, DYNC1I1, NABP2, BCL2L10, KMT5B, FRMPD4, OR10G4, DDX27, GRIN2A, LAMC3, MUC12, FSIP2, SORCS1, SPTB, ACTN1, ADAM11, FBXW10, CYP21A2, RFPL4AL1, TNS1, PRAMEF1, FAM229B, FREM2, TMLHE, TENM1, RPA1, FTCDNL1, FAM47C, USP40, HSPA5, TAS2R31, ZRSR2, EIF4G3, CEP170, RYR2, EPPK1, PCDHA2, GUCY2F, KCNK1, MIER3, PDE4DIP, HNF4A, TTN, USP9X, CCDC8, KCNA4, PARG, NPSR1, SERPINF2, SMPD3, ANKRD36C, ECM1, TAF1L, MUSK, LGR4, SIKE1, FAM120B, PAX5, KMT2C, SMURF1, AATF, HTT, CACHD1, HLA-DQB2, TMPRSS15, MUC15, NTRK2, OR1L4, KCNQ2, SLC35G3, KRTAP10-4, KRTAP12-1, RAD9A, PCDHGA7, MLXIP, VPS13D, BRWD1, NYAP2, KCNQ5, ACSM2A, GJB7, SLC26A4, UGT8, GABRA1, KITLG, INTS6, ZNF717, OTOG, PIWIL1, ZNF419, BCAN, TMC6, PIK3CA, CCDC80, APOL1, EPB41L4A, PPP1R1C, AHI1, PDPR, HYDIN, ANKRD36B, MUC6, HPS5, VCF2, SORBS1, IL1RAP, CPEB2, TAS2R30, MROH2B, BICC1, SUV39H1, CLTC, SPATS2, MCTP1, RADIL, ZNF669, TDO2, TYROBP, MUC5AC, DNM2, F5, PRR14, GCSAM

Column: 12967_2025_6952_MOESM2_ESM.xlsx-GSO22-01-Unnamed_6
Genes (140): PRAMEF1, LAMC3, HNF4A, FAM120B, TTC3, TRPM6, KCNQ5, BCAN, NTRK2, ZNF669, PDZD2, TAS2R31, BICC1, KIF6, GCC1, HYDIN, GRIN2A, TAF1L, SLC26A4, CCDC8, GJB7, ADAM10, HPS5, ANKRD36C, INTS6, COL21A1, BCL2L10, TNS1, AHI1, CRACDL, SORBS1, KMT2C, DUOX2, LGR4, RADIL, KCNQ2, NPAS3, MIER3, CYP4F11, CYP21A2, ZNF419, DDX27, USP9X, MUC5AC, TAS2R30, OR10G4, SORCS1, GCSAM, FREM2, NYAP2, UGT8, GAB1, TTN, KMT5B, RIPK4, TMLHE, WDR45, F5, FTCDNL1, TAS2R43, SNPH, PDE4DIP, ATG4A, APOL1, PRR14, KRTAP12-1, KCNK1, MUC12, MRC2, SCYL3, RYR2, SPTB, SPINK1, ZNF717, PCDHGA7, MUC15, KRTAP10-4, RAD9A, POFUT1, EPB41L4A, PIK3CA, MCTP1, FAM47C, TENM1, CEP170, CLTC, SERPINF2, PIWIL1, ECM1, NPSR1, PARG, PPP1R1C, CACHD1, PREX1, P2RY4, MROH2B, ANKRD36B, MLXIP, USP40, GABRE, FRMPD4, MUC6, RFPL4AL1, PDPR, VCF2, PDIA5, FRMD5, FBXW10, PAX5, KCNA4, OTOG, PKHD1, DNM2, GABRA1, ACSM2A, KRTAP9-2, OR1L4, SLC35G3, SPATS2, AATF, NABP2, TMC6, ARHGAP24, VPS13D, GUCY2F, FAM229B, MALRD1, SMURF1, SMPD3, TYROBP, HLA-DQB2, GALNT17, NBPF9, CPEB2, KITLG, MUSK, ADAM11, ZRSR2, KLK11, RPA1
